Paper: PMC7285437
Source: Rummagene, which extracts columns of genes from supplementary tables. Genes are given as human symbols even where the study used another organism, and not in the table's order.

Column: v1.xml-Table_1-TaqMan_gene
Genes (8): CCL17 CRLF2 GAPDH IL13 IL4 IL5 RETNLB TSLP

Column: v1.xml-Table_2-Antibodies
Genes (7): CCL17 CRLF2 IL13 IL4 IL5 RETNLB TSLP
